Paper: PMC7424723
Gene lists read by software from the paper's tables and supplementary files (Rummagene). Names were converted to human gene symbols, whatever the organism studied; row order is not kept.

Column: banerji_et_al_hmg_2020_table_s2_ddaa053.xlsx-overlap-Unnamed_1; banerji_et_al_hmg_2020_table_s1__ddaa053.xlsx-Sheet1-The_237_genes_forming_the_FSHD_Lymphoblast_Score
Caption: score showed pathways enriched were related to B-cell differentiation, T-reg cells and viral/vaccine response (**Supplementary Material, Table S2**)  Click here for additional data file
Genes (216): ADGRL2 AGAP1 AIM2 ANK1 AOC1 APBB2 APELA AR ARHGAP24 ARHGAP6 ARSD BEND4 BIN1 BTLA C4orf36 CAPN2 CCDC152 CCNL2 CD200 CD244 CD36 CD48 CDKN2C CEBPD CERKL CFAP57 CHDH CHL1 CHRM3 CHST12 CLNK CMPK2 CNKSR1 CPNE5 CSRNP1 CSRNP3 CTDSPL CXCL14 CYBB CYP27A1 CYS1 DAAM2 DAB2 DCDC2 DCHS2 DDX60L DGKI DLG3 DLL1 EAF2 EDN1 EHHADH ELL2 EOMES EPDR1 ERAP2 ERICH3 F13A1 FCGR2B FGD2 FGF2 FGFR1 FHIP1A FNIP2 FZD1 GABRA4 GABRB2 GABRQ GALNT10 GBP1 GIMAP1 GIMAP5 GIMAP6 GIMAP7 GLCCI1 GLRX GMPR GPAT3 GPC4 GSX2 HES1 HNF4G HNMT IFI16 IFI44 IFI44L IFI6 IGF2BP3 IGFBP3 IL10 IL17RB IL18RAP IL1R1 IL6ST IL7R ILDR2 ISG15 ITPRID2 KCND2 KDM1A KLHL15 LGALS8 LPGAT1 LRIG1 LY86 LY9 MAB21L3 MAP7D2 MCC MNX1 MOCS1 MPZL1 MSX1 MUC13 MYD88 NCKAP5 NEXN NKAIN2 NMI NREP NSG1 NSUN7 NT5C3A NT5E PAG1 PARM1 PARP12 PCDH7 PCDHGC3 PDE7A PDLIM2 PEX5L PHF1 PHLDB2 PIM1 PITX2 PKP4 PLAC8 PLOD2 PLPP5 PLSCR1 PPIC PRKCD PRLR PTPRK RASGRP3 RASSF6 RBPMS RGS13 RGS20 RHOQ RNF103 RNF144A RNF217 RPL29 RPS6KA6 RSAD2 RTKN SAMD5 SAMD9L SELENOP SELL SEMA3A SEMA5A SERINC2 SH2D1A SHISA5 SHOX2 SIDT1 SIX3 SLAMF6 SLAMF7 SLC15A2 SLC16A10 SLC4A4 SLCO5A1 SMAD1 SNX9 SORBS2 SOX11 SPIN3 SPTSSB SSBP3 STAP1 STEAP2 SYNJ2 TBXT TENM1 TENT5A TEX13D TFAP2B TFCP2L1 TIA1 TMBIM1 TMEM176A TMEM51 TNFSF10 TNK2 TP63 TPD52L1 TPRG1 TRANK1 TRERF1 TRIM31 TRIM38 TSPAN12 TSPYL2 TUBA4A UBA7 WASF1 WDFY1 WIPF1 XRN1 ZC3H12D ZNF300 ZNF827
